Paper: PMC2034477
Gene lists read by software from the paper's tables and supplementary files (Rummagene). Names were converted to human gene symbols, whatever the organism studied; row order is not kept.

Column: gkm609.nxml--Gene_ensembl_ID_1
Caption: for sequence 1m, none for sequence 2 m and two for sequence 3 m (**Tables 6**)  Variants of non-quadruplex forming sequence 1m which occur upstream of known genesENSG00000004866ENSG00000199778ENSG00000162825ENSG00000120370ENSG00000199285ENSG00000205866ENSG00000205864ENSG00000144810ENSG00000185985ENSG00000183019ENSG00000176783
Genes (18): BDKRB1, CHST12, CNTN1, CTPS1, DOCK3, GP1BA, GPR26, ISX, ITIH2, KIT, LIPC, MAGEC3, MAOA, ONECUT3, PCDH11X, PCDH11Y, SLC6A19, TMEM202

Column: gkm609.nxml--Gene_ensembl_ID_-_-_-_-_-_-_-
Genes (8): COL8A1, GORAB, KRTAP5-6, MCEMP1, NBPF20, RUFY1, SLITRK2, ST7
